Paper: PMC5531096
Source: Rummagene, which extracts columns of genes from supplementary tables. Genes are given as human symbols even where the study used another organism, and not in the table's order.

Column: 13100_2017_93_MOESM1_ESM.xlsx-S9-Gene
Caption: mobile elements or subfamilies and can be applied in a wide variety of organisms [28–3**1**]  This file contains supplementary Tables S1-S13 as well as a table of contents with table names (XLSX 1249 kb)
Genes (9): BCDIN3D GGCX GINS1 GPM6A PLEKHG1 SFTPB SV2B TTLL5 ZNF875
